Source: Rummagene, which extracts columns of genes from supplementary tables. Genes are given as human symbols even where the study used another organism, and not in the table's order.

Genes (50): CHUK EIF2AK2 FAS IFI16 IFNA10 IFNA2 IFNA4 IFNAR1 IFNAR2 IFNB1 IFNE IFNG IFNK IFNL1 IFNL3 IFNL4 IKBKB IKBKE IKBKG IL15 IL1B IL2 IL21 IL27 IL5 IRF1 IRF3 IRF5 IRF7 JAK1 MSC NFATC2 NFKBIA OSM PML PRKCA PRKCD PRL SMARCA4 SMARCB1 SPI1 STAT1 STAT2 TLR3 TLR4 TLR7 TLR9 TNF TNFSF10 TNK1
Column: mmc2.xlsx-all-signatures_viral-biomarkers-Upstream_Regulator
Caption: Supplementary appendix 2

Paper: PMC8260104
